Paper: PMC11077784 (part 2 of 2)
Source: Rummagene, which extracts columns of genes from supplementary tables. Genes are given as human symbols even where the study used another organism, and not in the table's order.

Column: 12943_2024_1984_MOESM3_ESM.xlsx-Supp_tab_14_DEGs_CTC_vs_PTC-Supplementary_Table_14_DEGs_of_CTCs_vs_Primary_tumor_cells_PTC
Genes (1635): AATF ABCA1 ABCC3 ABCC5 ABCE1 ABCF1 ABHD11 ABI1 ABLIM1 ABRACL ACADVL ACAP2 ACBD3 ACO1 ACP1 ACP5 ACTG1 ACTN1 ACTR10 ADD3 ADGRF1 ADGRF5 ADGRG1 ADH5 ADI1 ADISSP ADM ADRM1 AFDN AFG3L2 AGR2 AHCY AHR AHSA1 AIMP2 AIP AKAP12 AKAP9 AKR1B1 AKR1B10 AKR1C1 AKR7A2 ALCAM ALDH1A1 ALG8 ALYREF ANAPC15 ANKRD11 ANKRD12 ANKRD36C ANKRD49 ANLN ANP32A ANP32B ANTKMT ANXA2 ANXA5 AP1S1 AP2M1 AP2S1 APEX1 APLP2 APOC1 APOE APOL1 APOL2 APOL6 APRT APTX AQP1 AQP3 ARFGAP3 ARHGAP5 ARHGDIA ARID4B ARID5B ARL2 ARL6IP4 ARLN ARPC1A ASAH1 ASPM ASXL1 ATAD2 ATF3 ATF4 ATIC ATOX1 ATP1A1 ATP1B1 ATP5F1A ATP5F1B ATP5F1C ATP5F1D ATP5MC1 ATP5MC3 ATP5ME ATP5PB ATP5PD ATP6V0B ATP6V0C ATP6V1G1 ATP8B1 ATRX ATXN10 AUP1 AURKA AURKAIP1 B2M B3GNT2 B3GNT5 BAG1 BANF1 BASP1 BAX BAZ1A BBLN BCAM BCL10 BCL11A BCL2L12 BEX2 BHLHE40 BID BIRC3 BIRC5 BLVRB BMS1 BOD1 BOP1 BRD2 BRI3BP BRK1 BRMS1 BSG BTF3 BTG1 BTG2 BTG3 BUB3 BZW2 C11orf24 C18orf32 C19orf33 C19orf53 C1QBP C1R C1orf116 C1orf21 C1orf56 C6orf62 CALM1 CALM3 CALML3 CALR CANX CAPRIN1 CAPS CARHSP1 CARS2 CAST CAV1 CBR1 CBX3 CCDC124 CCDC174 CCDC186 CCDC59 CCDC85B CCDC91 CCL20 CCL3 CCL4 CCN1 CCNB1 CCNG2 CCNL1 CCT2 CCT3 CCT4 CCT5 CCT6A CCT7 CCT8 CD151 CD24 CD2AP CD320 CD46 CD55 CD59 CD74 CD81 CD9 CDC123 CDC20 CDC37 CDC42 CDC42EP5 CDC42SE1 CDC5L CDH1 CDK11B CDK4 CDK6 CDKN1A CDKN3 CDV3 CEACAM5 CEACAM6 CEBPD CEBPZOS CENPB CENPF CENPW CENPX CEP290 CEP350 CETN2 CFAP97 CFB CFD CFL1 CFLAR CGN CHCHD10 CHCHD2 CHCHD3 CHD2 CHD6 CHID1 CHLSN CHMP1A CHMP4A CHORDC1 CIAO2B CILK1 CINP CIRSR CITED2 CKB CKS1B CKS2 CLCA2 CLDN1 CLDN3 CLDN4 CLDN7 CLIC1 CLINT1 CLK1 CLMB CLNS1A CLPP CLTB CLU CMIP CNFN CNPY2 CNTNAP2 COA4 COA6 COA8 COASY COBLL1 COIL COL1A2 COMMD4 COPE COPRS COPS3 COPS5 COPS6 COTL1 COX4I1 COX5A COX7C COX8A COXFA4L2 COXFA4L3 CP CPLANE1 CPM CPNE1 CPNE3 CPSF6 CRABP2 CREB3 CREB3L2 CREG1 CRIP1 CRIP2 CSE1L CSNK2B CSRP2 CST6 CSTA CSTB CTDNEP1 CTNNAL1 CTNNB1 CTSB CTSE CTSH CTSL CTSS CUL5 CWC15 CWC22 CWF19L2 CXADR CXCL1 CXCL14 CXCL17 CXCL2 CXCL3 CXCL8 CYB5A CYB5B CYBA CYC1 CYCS CYP51A1 CYRIB DAPL1 DAZAP1 DAZAP2 DBI DBNL DCAF13 DCAF6 DCBLD2 DCTN3 DCTPP1 DCUN1D1 DCUN1D5 DDIT3 DDR1 DDRGK1 DDT DDX18 DDX21 DDX39A DDX46 DDX56 DECR2 DEFA3 DENR DERL1 DHFR DHPS DHRS2 DHX36 DIAPH2 DMKN DNAJB1 DNAJC19 DNAJC7 DNAJC8 DNAJC9 DNMT1 DPP4 DRAP1 DSC2 DSG3 DSP DST DSTN DTYMK DUS1L DUSP1 DUSP10 DUSP23 DUSP6 DYNC1I2 DYNC2I1 DYNC2I2 DYNLL1 EAPP EBAG9 EBNA1BP2 EBP ECE1 ECHS1 EDF1 EEA1 EEF1A1 EEF1B2 EEF1D EEF1G EEF2 EFHD2 EFNA1 EGR1 EHF EI24 EIF1AX EIF2S1 EIF2S2 EIF2S3 EIF3A EIF3B EIF3F EIF3G EIF3H EIF3K EIF3L EIF3M EIF4B EIF4G2 EIF4H EIF5 EIF5A EIF5B EIF6 ELF2 ELF3 EMC6 EMC8 EMC9 EMG1 EML4 EMP1 EMP2 EMP3 ENDOD1 ENO1 ENO2 ENSA EPCAM EPHB3 EPHX1 ERBB2 ERBB3 ERH ERI3 ERLEC1 ERP29 ERRFI1 ESCO1 ESF1 ESYT2 ETF1 ETFA EXPH5 EZR F11R FADS2 FAF2 FAM111A FAM114A1 FAM133B FAM13A FAM174C FAM177A1 FAM3B FARSA FASTKD4 FAT1 FAU FBL FBLN1 FBP1 FBXO22 FBXO27 FBXO32 FCGRT FGFBP1 FH FIBP FIS1 FKBP1A FKBP2 FKBP4 FKBP8 FLOT1 FNBP1L FNBP4 FOLR1 FOS FOSB FOSL1 FOXP1 FRMD4B FSCN1 FUCA2 FUT8 FXR1 FXYD3 FXYD5 FYRD1 G0S2 G3BP1 G3BP2 G6PD GABARAP GADD45A GADD45B GADD45G GAPDH GBP2 GCC2 GCSH GDI2 GET3 GGH GHITM GLG1 GLO1 GLRX3 GLRX5 GLTP GLUL GMPS GNAI3 GNAS GNG10 GNL3 GNPDA1 GOLGA2 GOLGA4 GOLGB1 GOLIM4 GOT2 GPC3 GPC4 GPCPD1 GPNMB GPR160 GPRC5A GPX1 GPX2 GRHPR GRINA GRN GSN GSS GSTA1 GSTA4 GSTM3 GTF2A2 GTF2H5 GTF3A GTSE1 GUSB H1-0 H1-3 H1-4 H2AC20 H2AC6 H2AX H2AZ1 H2AZ2 H2BC5 H3-3A H4C3 HARS1 HAX1 HBA1 HBA2 HBB HBP1 HCCS HDDC2 HDGF HEBP2 HELLS HES1 HIF1A HIGD2A HILPDA HINT1 HLA-A HLA-B HLA-C HLA-DMA HLA-DPA1 HLA-DPB1 HLA-DQA1 HLA-DQB1 HLA-DRA HLA-DRB1 HLA-DRB5 HLA-E HLA-F HM13 HMBS HMGA1 HMGB3 HMGN2 HMGN3 HMOX1 HNRNPA0 HNRNPA1 HNRNPA2B1 HNRNPA3 HNRNPAB HNRNPDL HNRNPF HNRNPH1 HNRNPH3 HNRNPR HNRNPU HOMER3 HOOK3 HOPX HP1BP3 HPRT1 HRAS HSBP1 HSD17B10 HSP90AA1 HSPA1A HSPA1B HSPA4 HSPA5 HSPA6 HSPA8 HSPA9 HSPB1 HSPD1 HSPE1 IARS1 ICAM1 ID1 ID2 ID3 IDS IER2 IER3 IER5 IER5L IFI16 IFI27 IFI30 IFI35 IFI44L IFI6 IFITM1 IFITM3 IFRD2 IGFBP2 IGFBP3 IGFBP4 IGFBP5 IGFBP6 IGFBP7 IL13RA1 IL18 IL1R1 IL1RN IL32 ILF2 ILK ILKAP IMMT IMP3 IMP4 IMPDH2 ING2 INSIG1 IPO5 IRF2 IRX3 ISG15 ITGA6 ITGAE ITGB1 ITGB1BP1 ITGB4 ITGB8 ITM2B ITPRID2 ITSN2 JOSD2 JPT1 JUN JUNB JUND JUP KATNBL1 KDELR1 KDM1A KDM5B KHDRBS1 KIAA1143 KIF22 KLF2 KLF5 KLF6 KLHL24 KMT2C KMT2E KPNA2 KPNB1 KRAS KRT14 KRT15 KRT16 KRT17 KRT18 KRT19 KRT5 KRT6A KRT6B KRT7 KRT81 KRTCAP2 LACTB2 LAD1 LAMC2 LAMP2 LAMTOR1 LAPTM4B LARP7 LCN2 LDAF1 LDHA LDHB LGALS1 LGALS3 LIMK1 LIPH LMAN2 LMO4 LMO7 LPCAT1 LPP LRATD2 LRPPRC LRRC59 LRRFIP1 LSM12 LSM2 LSM4 LSM5 LSM7 LY6D LY6E LY6K LYPD3 LYZ MACC1 MAD2L1 MAF MAFB MAFF MAGEA11 MAGI3 MAL2 MAOA MAP1B MAP1LC3A MAP1LC3B MAP2K2 MAP3K13 MAP4K4 MAT2A MAZ MBD2 MBIP MCL1 MCM3 MCM4 MCM7 MDH2 MDK MED13L MED8 MEF2D MEGF9 METRN MGAT4B MGST3 MIA2 MICALL1 MICOS10 MICOS13 MIDN MIF MKI67 MLEC MLF2 MMP7 MOCS2 MPG MPHOSPH8 MPZL2 MRGBP MRPL11 MRPL12 MRPL17 MRPL18 MRPL22 MRPL27 MRPL28 MRPL3 MRPL33 MRPL4 MRPL40 MRPL41 MRPL43 MRPL45 MRPL46 MRPL48 MRPL51 MRPL54 MRPL58 MRPS11 MRPS12 MRPS15 MRPS16 MRPS2 MRPS23 MRPS24 MRPS26 MRPS34 MRPS7 MRTO4 MSANTD3 MSH2 MT-ATP6 MT-ATP8 MT-CO1 MT-CO3 MT-CYB MT-ND2 MT-ND4L MT-ND5 MT1E MT1X MT2A MTCH2 MTHFD1 MTIF3 MTUS1 MTX1 MUC1 MUC16 MUC20 MUC21 MX1 MX2 MXD1 MXI1 MYBL2 MYDGF MYG1 MYL12A MYL12B MYL6 MYL6B MYO1B MYO6 MZT1 MZT2A NAA10 NAA50 NACA NAPSA NARF NASP NAV1 NDRG1 NDUFA1 NDUFA10 NDUFA11 NDUFA3 NDUFA5 NDUFA8 NDUFA9 NDUFAB1 NDUFAF8 NDUFB10 NDUFB11 NDUFB3 NDUFB7 NDUFB8 NDUFC2 NDUFS3 NDUFS5 NDUFS6 NDUFS7 NDUFS8 NDUFV1 NDUFV2 NEBL NECTIN1 NECTIN4 NEDD8 NEFL NELFCD NET1 NETO2 NEU1 NFE2L2 NFIB NFKBIA NFKBIZ NHERF1 NHP2 NIBAN2 NIFK NIPA2 NIPSNAP2 NKAP NKX2-1 NME1 NME2 NME4 NNMT NOC2L NOL11 NOL8 NONO NOP10 NOP16 NOP58 NOSIP NOTCH3 NPC2 NPM1 NQO1 NQO2 NR2F6 NR4A1 NR4A2 NSD1 NSD3 NSRP1 NT5C NT5C3B NT5DC2 NTHL1 NTMT1 NTRK2 NTS NUB1 NUBP2 NUCB2 NUCKS1 NUCLEOLIN NUDC NUDT1 NUDT22 NUDT5 NUFIP2 NUPR1 OAS1 OAZ1 ODF2L OFD1 OGA OGFR OLA1 ORC6 OXA1L PA2G4 PABPC1 PAFAH1B3 PAICS PAK1 PANK2 PAPOLG PARD6B PARK7 PARP14 PARP9 PATJ PAXX PCBP1 PCCB PCLAF PCMT1 PCMTD1 PCNA PDAP1 PDCD10 PDCD2 PDCD4 PDCL3 PDHA1 PDIA3 PDIA6 PDLIM7 PDXK PEG10 PERP PFDN5 PFKP PFN1 PGAM1 PGD PGK1 PGLS PGP PHB1 PHB2 PHF14 PHF3 PHLDA1 PHPT1 PIGR PIGX PIN1 PKM PKP1 PLAAT3 PLAAT4 PLD3 PLEKHJ1 PLGRKT PLIN3 PLK2 PLOD2 PLP2 PLS3 PLTP PLXNB2 PMAIP1 PMEPA1 PMPCA PNN PNRC1 POLD2 POLD3 POLE4 POLR2E POLR2I POLR2L POLR3K POMP POP5 POP7 PPA1 PPCS PPIA PPIB PPIG PPIH PPM1G PPP1CA PPP1CB PPP1CC PPP1R14B PPP1R14D PPP1R15A PPP1R7 PPP2CA PPP2R5A PRDX1 PRDX2 PRDX3 PRDX4 PRDX5 PRDX6 PRELID1 PRKCI PRKDC PRKRIP1 PRMT1 PRP4K PRPF31 PRPF4 PRPF40A PRPF8 PRRG4 PRSS21 PRSS22 PRSS23 PRSS8 PRXL2A PSAP PSAT1 PSEN1 PSENEN PSMA2 PSMA3 PSMA5 PSMA6 PSMA7 PSMB1 PSMB2 PSMB3 PSMB4 PSMB5 PSMB6 PSMB7 PSMC1 PSMC3 PSMC4 PSMC5 PSMD1 PSMD11 PSMD13 PSMD14 PSMD2 PSMD3 PSMD7 PSMD8 PSME2 PSMF1 PSMG1 PTBP1 PTGES2 PTGES3 PTHLH PTMA PTMS PTN PTP4A2 PTPMT1 PTPN13 PTPRF PTPRZ1 PTTG1 PTTG1IP PUF60 PUM3 PYGL PYURF QSOX1 R3HDM2 RAB11FIP1 RAB18 RAB25 RAB2A RAB31 RAB32 RAB34 RAB5C RAB5IF RABAC1 RABL6 RAC2 RAC3 RACK1 RAD51C RAI14 RALBP1 RAN RANBP1 RANGAP1 RAP1B RAPH1 RASGEF1B RB1CC1 RBBP6 RBBP7 RBBP8 RBCK1 RBIS RBM39 RBM47 RBP1 RBPJ REL RERE REST RFC2 RFC4 RGS2 RHOB RHOBTB3 RHOC RHOD RIT1 RNASE1 RNASEH1 RNASEH2C RNASEK RNF13 RNF145 RNF149 RNF168 RNF19A RNF213 RNMT RNPC3 ROMO1 RPA3 RPF2 RPL10 RPL11 RPL12 RPL13 RPL13A RPL15 RPL17 RPL18 RPL18A RPL19 RPL21 RPL22L1 RPL23 RPL24 RPL26 RPL27A RPL28 RPL29 RPL3 RPL30 RPL31 RPL32 RPL35 RPL36A RPL36AL RPL39 RPL4 RPL41 RPL5 RPL7A RPL8 RPLP0 RPP21 RPS10 RPS12 RPS13 RPS14 RPS15 RPS15A RPS19 RPS2 RPS20 RPS21 RPS23 RPS24 RPS25 RPS26 RPS27 RPS27A RPS27L RPS28 RPS3 RPS3A RPS4X RPS4Y1 RPS5 RPS6KB2 RPS7 RPS8 RPS9 RPSA RRAD RRAS RRBP1 RRM1 RRM2 RRP7A RSBN1L RSF1 RSL1D1 RSL24D1 RSRC1 RSRC2 RSRP1 RTF1 RTF2 RTL8C RTN4 RTRAF RUNX1 RUVBL1 RWDD1 RYBP RYK S100A10 S100A14 S100A2 S100A4 S100A6 S100A8 S100A9 S100P SAA1 SAC3D1 SAE1 SAMD12 SAMM50 SAT1 SBDS SC5D SCAF11 SCD SCEL SCN9A SCNN1A SCPEP1 SDC1 SDC4 SDF2L1 SEC11A SEC31A SEC61B SEC62 SELENOH SELENOK SELENOM SELENOP SELENOS SELENOW SENP6 SEPTIN10 SEPTIN11 SEPTIN2 SEPTIN7 SEPTIN9 SERBP1 SERPINA1 SERPINB3 SERPINB6 SERPING1 SESN3 SET SETD2 SF1 SF3A3 SF3B2 SF3B4 SFT2D2 SFTA2 SFTPA2 SFTPB SFXN4 SGK1 SGMS2 SGPP2 SH3BGRL3 SH3GLB1 SHOC2 SINHCAF SIVA1 SKIL SLC22A31 SLC25A24 SLC25A3 SLC25A37 SLC25A39 SLC2A1 SLC2A4RG SLC34A2 SLC35F5 SLC39A10 SLC3A2 SLC40A1 SLC44A4 SLC50A1 SLC7A5 SLC7A8 SLIRP SLK SLPI SLX9 SMAP1 SMARCA5 SMC1A SMIM14 SMIM22 SMIM30 SMS SMU1 SNF8 SNRNP200 SNRNP25 SNRNP27 SNRNP70 SNRPA SNRPA1 SNRPB SNRPB2 SNRPC SNRPD2 SNRPD3 SNRPE SNRPF SNRPG SNRPN SNX17 SNX3 SOD2 SON SOST SOX2 SOX4 SP100 SPARCL1 SPATS2L SPCS2 SPECC1 SPG7 SPINT2 SPP1 SPRR1B SPTBN1 SPTSSA SQSTM1 SRA1 SRD5A3 SREK1IP1 SRM SRPRA SRPX2 SRRM1 SRSF11 SRSF3 SRSF7 SRSF9 SSB SSNA1 SSR1 SSR3 ST14 STARD3NL STARD7 STEAP4 STIP1 STMN1 STMP1 STOML2 STRAP STRBP STUB1 SUCLG1 SUDS3 SUGT1 SUMO1 SUPT16H SUPT5H SURF1 SVIL SYF2 SYNGR2 TACC1 TACO1 TACSTD2 TADA3 TAF10 TAF15 TAF1D TAF7 TAF9 TANK TAOK1 TAPBP TAX1BP1 TBC1D15 TBL1X TBL1XR1 TCEA3 TCEAL4 TCEAL9 TCIM TCOF1 TCP1 TECR TERF2IP TFDP1 TFPI TGFBI THAP5 THOC2 THRAP3 TIMM13 TIMM17A TIMM22 TIMM50 TK1 TKT TLE4 TLE5 TM4SF1 TMBIM1 TMBIM6 TMC5 TMED4 TMED9 TMEM106C TMEM123 TMEM141 TMEM147 TMEM14A TMEM165 TMEM203 TMEM45B TMEM87A TMPO TMPRSS11E TMPRSS2 TMPRSS4 TNC TNFRSF21 TNFSF10 TNIP1 TNRC6B TOB1 TOMM22 TOMM40 TOMM6 TOMM7 TOP1 TOP2A TP53I3 TPD52L2 TPI1 TPM1 TPM2 TPM4 TPT1 TPX2 TRA2A TRA2B TRAM1 TRAP1 TRAPPC1 TRAPPC2L TRAPPC5 TREM1 TRIB1 TRIM2 TRIM24 TRIM28 TRIM29 TRIP11 TRIR TSC22D1 TSC22D3 TSEN34 TSPAN1 TSPAN4 TSPAN6 TSPAN7 TSR1 TSSC4 TSTD1 TUBA1B TUBA1C TUBA4A TUBB TUBB4B TUBB6 TUBG1 TUFM TUG1 TUT4 TUT7 TXNDC17 TXNIP TXNL1 TXNL4A TXNRD1 TYMP TYMS U2SURP UBA2 UBA52 UBALD2 UBC UBE2C UBE2D2 UBE2I UBE2M UBE2N UBE2R2 UBE2S UBE2T UBE2V1 UBXN4 UCHL3 UFD1 UGP2 UPF2 UPF3B UPK1B UQCR11 UQCRC2 UQCRFS1 UQCRH UROS USB1 USP53 USP8 UTP18 VAMP8 VCP VDAC2 VDAC3 VEGFA VIM VKORC1 VPS36 VPS4B VSNL1 VSTM2L VTI1B VWA1 WASF2 WASL WDR18 WDR45B WDR54 WDR77 WNT5A WSB1 XAF1 XBP1 XIAP XPA XPO1 XRCC5 XRCC6 YBX1 YIF1A YIPF3 YPEL3 YTHDC1 YWHAB YWHAH YWHAQ ZBTB38 ZC3H13 ZC3H15 ZC3H8 ZCCHC10 ZDHHC12 ZDHHC4 ZDHHC9 ZFP36 ZFP36L1 ZFP36L2 ZFR ZNF511 ZNF580 ZNF639 ZNRD2 ZRANB2
